Paper: PMC9357002
Source: Rummagene, which extracts columns of genes from supplementary tables. Genes are given as human symbols even where the study used another organism, and not in the table's order.

Column: 41420_2022_1149_MOESM3_ESM.docx-1-Gene_names
Caption: as the reference gene. The primers used in this study are showed in Table **S2**  Supplemental Tables
Genes (6): GAPDH MGLL YTHDF2 YTHDF3 METTL3 YTHDC2
